Source: Rummagene, which extracts columns of genes from supplementary tables. Genes are given as human symbols even where the study used another organism, and not in the table's order.

Genes (9): C1R, C9, CFB, HP, LBP, LRG1, ORM1, SAA1, SAA2
Column: TACS_A_2510984_SM8699.docx-2-Abbreviation

Paper: PMC12153003
